Paper: PMC6817524
Source: Rummagene, which extracts columns of genes from supplementary tables. Genes are given as human symbols even where the study used another organism, and not in the table's order.

Column: main.nxml--Gene
Caption: of these mutations have already been shown to affect gene expression (see examples in **Table 3**)  Diseases Characterized by Dysregulated Gene ExpressionELL2EPB41L2GATA2KANK2MYO1ERPL35ARPS19
Genes (7): ELL2, EPB41L2, GATA2, KANK2, MYO1E, RPL35A, RPS19

Column: mmc2.xlsx-Supplemental_Table_3-Table_S3_1_367_Pause_Sites_and_Their_Features
Caption: II paused at the same nucleotide locations in gene promoters across the five individuals (**Table S3**)  Table S3. 1,367 Pause Sites and Their Features
Genes (1119): AAK1, ABCA2, ABCB9, ABCF3, ABHD10, ABL2, ABT1, ACBD3, ACBD6, ACSF3, ACTG1, ACTN1, ACTR3, ACTR3B, ACTR8, ACY1, ADAMTS1, ADAMTS5, ADCK1, ADGRG2, ADI1, ADNP, ADSL, ADSS1, AGFG2, AGGF1, AHCYL1, AHDC1, AHNAK, AHR, AIRIM, AKIRIN1, AKIRIN2, ALAD, ALDH18A1, ALG9, ALS2, AMOTL1, AMOTL2, AMZ2, ANKH, ANKRD10, ANKRD12, ANKRD13A, ANKRD17, ANKRD40, ANPEP, ANTXR1, ANXA2, AP1AR, AP2M1, AP4E1, AP5Z1, APC, APH1B, APLP2, APMAP, APOBEC3D, APP, ARCN1, ARF6, ARFGEF1, ARFGEF2, ARGLU1, ARHGAP21, ARHGAP24, ARHGAP26, ARHGAP29, ARHGEF1, ARHGEF11, ARHGEF7, ARID1A, ARID2, ARID5A, ARL4D, ARL6IP1, ARL8B, ARMCX3, ARPC2, ARRDC2, ASCC2, ATF4, ATF7, ATG101, ATG2A, ATMIN, ATP11B, ATP2A2, ATP5MF-PTCD1, ATP6V1B2, ATP8B1, ATRN, ATXN7L2, B4GALT1, B4GALT4, BACH1, BAG6, BAHD1, BAX, BCAP29, BCKDK, BCL10, BLCAP, BLTP3B, BMP2K, BMPER, BMPR2, BPTF, BTAF1, BTBD8, BTBD9, BTG1, C10orf143, C11orf91, C16orf95, C1S, C2CD2, C5orf15, C5orf24, CABIN1, CACNB1, CACTIN, CALD1, CALM1, CALM2, CALR, CAMK2D, CAMSAP2, CANX, CAPRIN1, CAPRIN2, CASC3, CAST, CAV1, CAVIN1, CBLB, CCDC136, CCDC71L, CCN1, CCND1, CCNL1, CCP110, CCSER2, CCT7, CD164, CD59, CD81, CDC16, CDC34, CDC37L1, CDC42BPA, CDC42SE2, CDH11, CDKN1A, CDKN1B, CDR2L, CDYL2, CEMIP, CENPA, CENPS-CORT, CEP43, CFL1, CHAC1, CHAF1B, CHAMP1, CHD2, CHLSN, CHST12, CHSY1, CHUK, CITED2, CLASP2, CLIC4, CLIP1, CLK4, CLN5, CLSPN, CLTB, CLUH, CMC1, CMTM6, CNIH4, CNNM3, CNOT2, CNOT8, CNP, CNPPD1, COL16A1, COL1A1, COL1A2, COL5A1, COL5A2, COL6A1, COL6A2, COP1, COQ10B, COQ3, CORO1C, COX6A1, CPD, CPEB4, CPSF6, CREB1, CREBZF, CREM, CRK, CRPPA, CSGALNACT2, CSNK1D, CSRNP1, CTDSPL, CTNNAL1, CTNNB1, CTNNBL1, CTPS1, CTR9, CTTN, CYLD, CYRIB, DAB2, DAD1, DAGLA, DAGLB, DCAF10, DCUN1D1, DDAH1, DDIT4, DDIT4L, DECR2, DELE1, DENND4A, DENND5B, DEPDC5, DESI2, DFFA, DGCR2, DGKD, DIAPH1, DIAPH2, DISP1, DIXDC1, DLD, DLGAP4, DMXL1, DNA2, DNAJA1, DNAJB1, DNAJB4, DNAJC13, DNMBP, DNMT3A, DOCK5, DORIP1, DPF2, DPY19L4, DPY30, DSTN, DSTYK, DUSP10, DUSP14, DUSP18, DUT, DYNC1H1, DYNLRB1, DYNLT1, DYRK2, DZIP1, EBF1, ECHS1, EEF1A1, EEF1AKMT1, EFHD2, EFNA3, EGLN2, EHD1, EIF1, EIF2AK1, EIF2B5, EIF2S2, EIF3K, EIF4G2, EIF5, ELAC1, ELL2, ELMO2, ELOC, ENAH, EOGT, EPB41L2, EPB41L3, EPC2, ERBIN, ERF, ERGIC3, ERRFI1, ETV3, EXOC1, EXT1, EZH2, FAM120B, FAM120C, FAM133B, FAM168A, FAM177A1, FAM219B, FAM222B, FAM3C, FAM53C, FARSA, FASTKD5, FBN1, FBXL14, FBXL16, FBXL5, FBXO22, FBXO25, FBXO28, FBXO30, FBXW11, FBXW4, FDFT1, FER, FERMT2, FGF14, FGF2, FILIP1L, FKBP4, FKBP5, FKBP9, FLRT2, FN1, FNBP1, FNDC3B, FNIP2, FNTA, FOSL2, FOXC1, FOXD1, FOXP4, FRYL, FSCN1, FSTL1, FUS, FUT4, G3BP1, GABRD, GAPDH, GAPVD1, GATA2, GCC2, GCN1, GCNT1, GDI2, GET3, GFPT2, GGNBP2, GLB1, GLG1, GLI4, GLRX3, GLS, GLUL, GNA12, GNAI2, GOLGA3, GOLGA5, GOLPH3, GPAM, GPAT4, GPD2, GREM1, GSK3A, GTF2A1, GTF2A2, GTF3C5, GTF3C6, GXYLT1, H3-3B, HAPSTR1, HAX1, HCLS1, HDDC2, HECTD1, HGSNAT, HIF1A, HIPK3, HK1, HMCES, HMGCS1, HMGN2, HMGXB4, HMOX1, HNRNPAB, HNRNPH1, HNRNPL, HOMER1, HP1BP3, HPCAL1, HPS6, HS3ST3B1, HSPA12A, HSPA1B, HSPA2, HSPG2, HSPH1, HTT, HUWE1, ID2, IDE, IDI1, IER5, IER5L, IGF2BP2, IGFBP3, IL4R, INIP, INSR, INTS10, INTS2, IPO9, IQSEC1, IRX3, ISOC2, ITCH, ITGA5, ITGAV, ITPRIPL2, ITSN2, JDP2, JUN, KANK2, KANSL2, KAT5, KBTBD2, KCTD18, KDELR2, KDM3A, KDM4A, KDM4B, KEAP1, KHDRBS1, KIAA0232, KIDINS220, KIF13A, KIF1B, KIF3B, KIF5B, KITLG, KLF11, KLF16, KLF2, KLF5, KLF6, KLF7, KLHDC1, KLHL11, KLHL21, KLHL24, KLHL26, KLHL42, KPNA3, KPNB1, KRABD5, KYAT3, LAMA2, LAMC1, LAMTOR1, LAPTM4B, LARP4, LATS2, LBH, LCOR, LDB1, LDHA, LGALS1, LIFR, LIMS1, LMAN1, LMNA, LNPEP, LNPK, LRBA, LRP6, LRPPRC, LRRC28, LRRC47, LSM14A, LSM6, LYRM7, LYST, M6PR, MACIR, MACROH2A1, MAGI3, MAMLD1, MANBAL, MAP2K3, MAP2K5, MAP7D1, MAPKAP1, MARCHF4, MARK3, MAST2, MAVS, MBD2, MBD3, MDFIC, MED13, MEF2A, MEIS1, METAP1, MEX3C, MIB2, MICALL2, MICOS10-NBL1, MIEF1, MKNK1, MKX, MLEC, MMP17, MOB4, MON2, MORF4L1, MPHOSPH6, MPP3, MPRIP, MPV17, MRAS, MRPL12, MRPL17, MRPS10, MRPS28, MRPS31, MRPS6, MRTFB, MSH4, MSL1, MSL2, MSRB2, MSRB3, MTCL2, MTDH, MTFMT, MTFR1L, MTHFD2L, MTMR12, MTMR3, MTMR6, MTRES1, MXRA7, MYADM, MYC, MYH9, MYLIP, MYNN, MYO1B, MYO1D, MYO1E, NAA25, NAA30, NABP1, NACA, NADK, NAE1, NAPA, NAT10, NBEAL1, NBPF1, NCALD, NCAPG2, NCBP3, NCK1, NCOA2, NCOA6, NDFIP1, NDFIP2, NDUFAF1, NECAP2, NECTIN3, NEDD4, NEK7, NEK9, NEMP1, NFE2L2, NFRKB, NFX1, NGF, NIN, NINJ1, NIPA1, NIPSNAP2, NISCH, NLK, NLRC5, NLRX1, NOCT, NOL10, NOL12, NOP53, NPLOC4, NR2F6, NRBF2, NRIP1, NRP2, NRSN2, NSD3, NSFL1C, NUBP1, NUBPL, NUCKS1, NUCLEOLIN, NUFIP2, NUP153, OGA, OGDH, OLFML3, ORC5, OSGIN2, OSR2, OTUD7B, OXA1L, OXSR1, P4HA1, PABPC1L, PABPC4, PACS1, PACSIN2, PAFAH1B1, PAFAH1B2, PAK4, PANK2, PARD3B, PARL, PATL1, PAWR, PBX1, PCBD2, PCF11, PCNX4, PCTP, PDE4DIP, PDHA1, PDLIM7, PDXK, PDZD8, PEDS1-UBE2V1, PEPD, PEX11G, PEX26, PFDN1, PFKFB3, PGAP1, PGD, PGF, PGGT1B, PGM1, PHAX, PHF19, PHLDA1, PHLDA3, PHLPP1, PHYH, PIAS2, PIGV, PIP4K2A, PIP4K2B, PIP5KL1, PKM, PKNOX1, PLEKHO1, PLEKHO2, PLOD2, PLPP3, PLPP6, PLXNA3, PLXNB1, PNPLA3, POC1B-GALNT4, POLG2, POLR2D, POLR3B, POLR3E, PPCDC, PPIA, PPIL4, PPM1A, PPP1CB, PPP1R15A, PPP1R7, PPP1R8, PPP2R3A, PPP3R1, PPP4R3A, PPRC1, PPTC7, PRDM4, PRELID3A, PRKCI, PRKD1, PRMT9, PROCA1, PRR13, PRR14L, PRRC2A, PSD3, PSEN1, PSMB10, PSMD11, PSMD12, PSMG1, PSPC1, PTBP3, PTPMT1, PTPN1, PTPN12, PTPRA, PUM1, PUS1, PWWP2A, PXDN, PXK, QSOX2, RAB12, RAB18, RAB31, RAB32, RAB33B, RAB3D, RAB3IL1, RABGAP1, RABGAP1L, RABGEF1, RABIF, RALY, RAP2A, RAPGEF6, RASSF5, RB1, RBM6, RBM8A, RBMX, RBPMS, RCAN1, RCC1, REEP3, RELT, RFESD, RFTN1, RGS2, RGS3, RHOQ, RIC1, RIF1, RILPL1, RIT1, RNASEH2C, RND1, RND3, RNF126, RNF130, RNF19A, RNF19B, RNF213, RNF216, RNF38, ROCK2, ROR1, RPL10A, RPL13A, RPL21, RPL22L1, RPL28, RPL29, RPL31, RPL35A, RPL37, RPL37A, RPS10-NUDT3, RPS14, RPS15, RPS16, RPS19, RPS19BP1, RPS3, RPS7, RPUSD2, RRAS2, RRBP1, RSL1D1, RSRP1, RSU1, RTF1, RUFY3, RWDD3, SAMD8, SAMM50, SAR1A, SCAI, SCAMP2, SCARF2, SCCPDH, SCFD1, SCP2, SDC4, SDE2, SDF2L1, SEC13, SEC31A, SEC61A2, SEC63, SEL1L, SELENOS, SEMA3C, SEMA6C, SENP6, SEPTIN11, SERGEF, SERPINE2, SERPINH1, SESN2, SET, SETD4, SETD7, SETX, SFPQ, SFT2D2, SFXN5, SGCB, SGCD, SGK3, SGPP1, SH2B1, SH3RF1, SHB, SHISA4, SHOX2, SIAH2, SIL1, SIRT1, SLBP, SLC15A4, SLC16A3, SLC20A1, SLC22A15, SLC25A24, SLC25A37, SLC25A51, SLC27A3, SLC2A11, SLC35A1, SLC35C1, SLC35D1, SLC35E3, SLC35H1, SLC38A2, SLC39A11, SLC7A5, SLC7A6, SLC9A1, SLC9B1, SLF2, SLX4, SMAD1, SMAD3, SMAD6, SMARCA2, SMARCC1, SMOX, SMPDL3A, SMYD2, SMYD3, SNAI1, SNAI2, SNAPC5, SNF8, SNRK, SNTA1, SNTB2, SNX13, SOCS6, SP100, SP3, SPAG9, SPART, SPATA18, SPATS2, SPOCK1, SPRYD7, SPTY2D1, SRC, SRCAP, SRD5A3, SREBF2, SRGAP1, SRM, SRSF3, SRSF4, SRXN1, SSR2, STAG1, STAT1, STAT3, STIM2, STIMATE-MUSTN1, STK17A, STK3, STK38, STMP1, STON1, STT3A, STX7, SUPT3H, SURF6, SWAP70, SYNJ2BP-COX16, SYNRG, TAB1, TACC1, TAF13, TAF8, TANC1, TANK, TASOR, TATDN2, TBC1D10B, TBC1D13, TBC1D20, TBC1D9, TBCEL, TBK1, TCAIM, TCIRG1, TCP11L2, TEAD4, TECPR1, TENT2, TENT5A, TERF1, TFRC, TGFBR1, TGIF1, THOC5, THY1, TIA1, TICAM1, TIGAR, TIGD3, TIMP3, TIPARP, TIPRL, TJP1, TKT, TLCD2, TM7SF3, TM9SF3, TMBIM6, TMED2, TMED4, TMEM11, TMEM128, TMEM165, TMEM185B, TMEM263, TMEM267, TMEM47, TMEM50B, TMOD3, TNKS, TNRC18, TOB2, TOMM20, TOR1AIP2, TP53BP2, TPM1, TPRN, TPST1, TRAM2, TRAPPC8, TRIM44, TRIM52, TRIM68, TRIP11, TRMO, TRNP1, TRPM4, TSC22D2, TSLIG3B, TTLL11, TTLL12, TTLL3, TTPAL, TUBA1C, TWF2, TWIST1, TXLNA, TXN, TXNL1, TYK2, U2AF1, UBA1, UBA3, UBA52, UBAC1, UBALD2, UBC, UBE2B, UBE2D1, UBE2G1, UBE3A, UBE3C, UBL3, UBP1, UBQLN2, UBR2, UBR3, UBTD2, UBXN2B, UBXN4, UEVLD, UGCG, UGDH, UHMK1, UHRF2, ULK2, UMPS, UPF3A, UQCR11, USP10, USP22, USP33, USP36, USP39, USP47, UVSSA, VANGL1, VASN, VAV2, VCP, VDAC1, VDAC3, VEZF1, VGLL3, VPS11, VPS26A, VPS26C, VPS39, VPS53, VWCE, WASF2, WASF3, WASHC4, WASL, WDFY1, WDR26, WHAMM, WIPI2, WNT9A, WRNIP1, WTAP, WWP1, WWP2, XBP1, XIAP, XPNPEP1, XPOT, XPR1, YAP1, YJU2B, YTHDF2, YWHAE, YWHAZ, ZBTB26, ZC2HC1A, ZC3H14, ZC3H6, ZC3H7B, ZCCHC24, ZCCHC3, ZCCHC8, ZDHHC17, ZDHHC20, ZDHHC5, ZFAND5, ZFAND6, ZFP36L1, ZFP41, ZFR, ZHX1-C8orf76, ZMYM5, ZNF12, ZNF138, ZNF23, ZNF250, ZNF274, ZNF280C, ZNF280D, ZNF292, ZNF337, ZNF418, ZNF43, ZNF451, ZNF471, ZNF480, ZNF573, ZNF583, ZNF592, ZNF600, ZNF611, ZNF622, ZNF684, ZNF7, ZNF70, ZNF701, ZNF710, ZNF717, ZNF77, ZNF846, ZSCAN21, ZZZ3

Column: mmc3.xlsx-Supplemental_table_6-Table_S6_Disease-associated_genes_with_RNA_Pol_II_pause_sites_http_bit_ly_Disease-Associated_Genes_with_RNA_PolII_Pause_Sites
Caption: mutations in 347 of these genes (30%) are known to cause human diseases (see **Table S6**)  Table S6. Disease-Associated Genes with RNA Pol II Pause Sites
Genes (341): ABCA2, ACBD3, ACTG1, ACTN1, ACY1, ADGRG2, ADNP, ADSL, ADSS1, AGGF1, AHDC1, ALAD, ALDH18A1, ALG9, ALS2, ANKH, ANTXR1, AP4E1, AP5Z1, APC, APP, ARCN1, ARFGEF2, ARHGAP24, ARHGAP26, ARID1A, ARID2, ARL6IP1, ATP2A2, ATP6V1B2, ATP8B1, B4GALT1, BCL10, BMPER, BMPR2, BPTF, BTBD9, C1S, CABIN1, CALM1, CALM2, CALR, CAV1, CBLB, CCP110, CD164, CD59, CD81, CDH11, CDKN1B, CFL1, CHAMP1, CHD2, CHSY1, CHUK, CLN5, CMC1, CNOT8, CNP, COL1A1, COL1A2, COL5A1, COL5A2, COL6A1, COL6A2, COP1, COX6A1, CPD, CRPPA, CSNK1D, CTNNB1, CTPS1, CYLD, DAGLA, DDAH1, DEPDC5, DFFA, DGCR2, DIAPH1, DIAPH2, DISP1, DLD, DNA2, DNAJA1, DNAJB1, DNAJC13, DNMT3A, DOCK5, DPF2, DPY30, DSTYK, DYNC1H1, DYRK2, ECHS1, EGLN2, EIF2B5, EIF2S2, ELL2, EOGT, EPB41L2, EPC2, ERF, EXT1, EZH2, FAM120C, FARSA, FBN1, FBXW11, FBXW4, FDFT1, FGF14, FN1, FOXC1, FUS, GABRD, GAPDH, GATA2, GLB1, GLS, GLUL, GOLGA5, GOLPH3, GPD2, GREM1, HAX1, HCLS1, HGSNAT, HK1, HOMER1, HPS6, HSPG2, HTT, IDE, IGF2BP2, INSR, IRX3, KANK2, KIDINS220, KIF1B, KITLG, KLF2, KLF5, KLF6, KLF7, KLHL24, LAMA2, LAMC1, LAPTM4B, LDHA, LIFR, LMAN1, LMNA, LNPK, LRBA, LRP6, LRPPRC, LSM14A, LYRM7, LYST, MACROH2A1, MAMLD1, MAP2K5, MARK3, MDFIC, MED13, MEF2A, MEX3C, MON2, MPV17, MSH4, MSRB3, MTDH, MTFMT, MYH9, MYLIP, MYO1E, NABP1, NAT10, NCALD, NDUFAF1, NEK9, NFE2L2, NIN, NIPA1, NISCH, NRIP1, NSD3, NUBPL, NUCLEOLIN, OGA, OGDH, OSR2, PACS1, PACSIN2, PAFAH1B1, PAK4, PANK2, PARL, PBX1, PDHA1, PDXK, PEPD, PEX11G, PEX26, PGAP1, PGF, PGM1, PHAX, PHYH, PIGV, PLOD2, PNPLA3, POLG2, POLR3B, PPIL4, PPP1CB, PRKD1, PSEN1, PSMD12, PSMG1, PSPC1, PTPN1, PTPN12, PUM1, PUS1, PXDN, PXK, RAB18, RAB33B, RALY, RB1, RBM8A, RBMX, RCAN1, RGS2, RIT1, RNASEH2C, RNF213, RNF216, ROR1, RPL21, RPL28, RPL35A, RPS14, RPS15, RPS19, RPS7, RRAS2, SCARF2, SCP2, SEC63, SERPINH1, SESN2, SETX, SFPQ, SGCB, SGCD, SH2B1, SHB, SIL1, SLBP, SLC16A3, SLC20A1, SLC25A24, SLC25A37, SLC35A1, SLC35C1, SLC35D1, SLC9A1, SLX4, SMAD3, SMAD6, SMARCA2, SNAI2, SNRK, SNTA1, SNTB2, SPART, SPATA18, SRCAP, SRD5A3, SRGAP1, STAG1, STAT1, STAT3, STIM2, STT3A, STX16, TAF13, TBC1D20, TBK1, TCIRG1, TENT5A, TERF1, TFRC, TGFBR1, THY1, TIA1, TICAM1, TIMP3, TKT, TMEM165, TMOD3, TOR1AIP2, TPM1, TPRN, TPST1, TRIM44, TRIP11, TRPM4, TWIST1, TYK2, U2AF1, UBC, UBE3A, UBQLN2, UGCG, UMPS, UPF3A, UVSSA, VANGL1, VCP, VDAC1, VPS11, VPS26C, VPS39, VPS53, WASHC4, WDR26, WHAMM, XIAP, XPNPEP1, XPOT, XPR1, YAP1, YTHDF2, YWHAE, ZC3H14, ZNF292, ZNF480, ZNF592
